Gene lists read by software from the paper's tables and supplementary files (Rummagene). Names were converted to human gene symbols, whatever the organism studied; row order is not kept.

Genes (25): CHD1, CHD2, CHD7, CREBBP, DNMT3A, EHMT1, EP300, HDAC4, KAT6A, KDM5B, KDM5C, KDM6A, KDM6B, KMT2A, KMT2C, KMT2D, MBD5, MECP2, NSD1, NSD2, PHF6, PRMT7, RAI1, SETD1A, TET3
Column: 439_2023_Article_2537.nxml--Gene
Caption: 1 was the most common disorder seen in our clinic, accounting for 34 patients (**2**)  Mendelian disorders of the epigenetic machinery seen in the Epigenetics and Chromatin ClinicKAT6AKMT2DEHMT1KMT2CCREBBPEP300NSD1DNMT3AKMT2ANSD2SETD1APRMT7KDM5BKDM5CKDM6ATET3HDAC4KDM6BCHD7CHD2CHD1PHF6MBD5MECP2RAI1–

Paper: PMC10034257
